Paper: PMC8052463
Gene lists read by software from the paper's tables and supplementary files (Rummagene). Names were converted to human gene symbols, whatever the organism studied; row order is not kept.

Column: 41467_2021_22637_MOESM4_ESM.xlsx-NT1_NA_175-189_vs_medium-Unnamed_1
Caption: 74 genes were differentially expressed, either in response to NA175–189 (49 genes), or POMT1675–689 (**2**)  Supplementary Data 2
Genes (372): A2M ABLIM3 ADAM9 ADAP2 ADGRG5 ADRA2B AFAP1L1 AFAP1L2 AGO1 ALCAM ALKBH3 ANKRD22 ANKRD50 ANO5 ANXA1 ANXA2 APH1B APOBEC3G APOL1 APOL3 APOL4 APPL1 AQP9 ARHGAP18 ARHGAP22 ARHGAP24 ASAP1 ATP6V1D BATF BCAP31 BIRC5 BLVRA BNIP3L BUB1 BUB1B C1R C1S C3 C9orf40 CALHM6 CAPN11 CAT CBX6 CCL1 CCL3 CCL4 CCND2 CD109 CD2 CD28 CD36 CD38 CD3D CD96 CDC25C CDC6 CDCA5 CDCA8 CDH23 CDK6 CDKN2C CEP170 CEP83 CHEK1 CHIT1 CHRNA5 CHST15 CIITA CKS1B CLC CLEC19A CLIP4 CMSS1 CNIH3 CPM CRABP2 CSF3R CSTF2 CTLA4 CTSK CTTN CTTNBP2NL CXCL9 CXXC5 CYB5A CYP1B1 DAPK2 DAPP1 DDX1 DHFR DLG3 DNA2 DNAAF9 DNASE2B DOCK3 DPCD DPP4 DPYSL3 DRAM2 DUSP4 DUSP5 DUT EED EEPD1 EID2 EOMES EPB41L1 EPS8 ETV7 EVI5 FAH FAHD2B FAM13A FANCB FAS FASLG FBXO38 FCHO2 FEN1 FER FGD4 FHL1 FKBP11 FLRT2 FMNL2 FPR2 FRMD4A GASK1B GBP1 GBP2 GBP5 GCDH GCH1 GINS2 GLIPR1 GNL3 GNLY GPC4 GPR34 GPR65 GREM1 GRIN3A GZMA GZMB GZMH H3-3B H4C3 HAVCR2 HBD HCAR2 HCAR3 HEATR3 HJURP HMGB2 HMMR HMSD HPGDS HSD17B10 HSD17B12 HSD17B4 HSPA2 IAH1 ICOS IDO1 IFITM1 IFNG IL1RN IL2RA IL2RB IL32 INHBA INO80C IRF1 IRF4 ITGA2 ITGA3 ITGB5 ITSN1 KCNE1 KCNE3 KIAA1210 KIR2DL4 KLRD1 KMO KSR1 LAIR2 LANCL2 LASP1 LCP1 LDHB LIMK2 LIN7A LIPA LPL LSM2 LXN LY86 MAFF MAP2K5 MAP7 MAP9 MCM10 MCM4 MCM6 MDH1 MGST2 MILR1 MITD1 MME MMP19 MMP7 MMP9 MND1 MOSPD1 MOSPD2 MPC1 MPP1 MS4A4A MSRA MYADM MYOZ1 NAMPT NAV1 NCAPG NCAPH NCEH1 NKG7 NRIP3 NSA2 NTAN1 NUF2 NUMB NUP88 ODAPH OPN3 OPTN ORC6 OSBPL8 OXCT1 PACSIN2 PAICS PALLD PAPLN PAQR5 PBK PCLAF PIP5K1A PLA2G15 PLA2G2C PLAAT4 PLB1 PLXNC1 PMAIP1 PPARG PRF1 PRKACB PSMB9 PSME1 PSME2 PTGR1 PTGR2 PTMA PUS3 RAB27A RAB32 RAB7B RASGRF1 RBMS1 RCL1 RFX5 RGCC RGS20 RHEBL1 RNASE1 RNASE6 RNF213 RPLP2 RRM2 RUNX3 RXYLT1 S100A10 SAA2 SAPCD2 SCAMP1 SCG5 SCIN SDC2 SEL1L SELENOP SEMA4D SFXN1 SH2B3 SH2D1A SH2D2A SHC4 SIAH2 SIGLEC15 SIGLEC9 SIRPB1 SKAP1 SLAMF9 SLC16A10 SLC1A3 SLC2A5 SLC6A6 SLFN13 SLPI SMAP2 SMIM3 SNRPB SPARC SPC25 SPOCD1 SPP1 SRD5A3 SSBP3 STAT1 STING1 TAP1 TCP1 TCTA TDP2 TENT5C TFPI THBS3 TIGAR TIGIT TIMP2 TIMP3 TM4SF19 TMEM106C TMEM123 TMEM230 TMEM266 TMEM91 TNF TNFRSF21 TNFRSF9 TOP2A TP53I3 TPX2 TRAFD1 TRIM69 TSPAN5 TUBA4A TXNL4B TYMS UBA5 UBASH3B UBE2C UBE2L6 UBE2T UCHL1 UCP2 UQCC6 VDR VPS35 WARS1 WDR54 WRAP73 WWTR1 XCL1 XCL2 ZBED2 ZFHX3 ZFP36L1 ZNF219 ZNF593 ZNF677 ZNF706 ZNF749 ZNF804A

Column: 41467_2021_22637_MOESM4_ESM.xlsx-NT1_POMT1_675-689_vs_medium-Unnamed_1
Caption: 74 genes were differentially expressed, either in response to NA175–189 (49 genes), or POMT1675–689 (**2**)  Supplementary Data 2
Genes (27): ADAP2 ALCAM ANO5 CCL22 CCL4 CD3D GLIPR1 GPC4 GPD1 H4C3 IL2RA IL32 LPL MMP19 MTRFR NCAPH NCEH1 OPN3 PLAAT4 PRF1 SH2D1A SOD2 SPARC SPOCD1 TM4SF19 XCL1 XCL2

Column: 41467_2021_22637_MOESM4_ESM.xlsx-HC_POMT1_675-689_vs_medium-Unnamed_1
Caption: 74 genes were differentially expressed, either in response to NA175–189 (49 genes), or POMT1675–689 (**2**)  Supplementary Data 2
Genes (12): HPGD KLF3 MKI67 P4HB PGP PHF20L1 SLC1A4 SLC25A24 SPARC TMEM91 TUBA1A ZEB1

Column: 41467_2021_22637_MOESM4_ESM.xlsx-NT1_vs_HC_both_NA_175-189-Unnamed_1
Caption: 74 genes were differentially expressed, either in response to NA175–189 (49 genes), or POMT1675–689 (**2**)  Supplementary Data 2
Genes (110): ALDH1A2 ALOX5AP ANKRD22 ANP32E APH1B APOBEC3G ASPM BIRC3 BIRC5 BUB1 CALHM6 CCL1 CCL3 CCL4 CD38 CD68 CDC25C CDC45 CDCA5 CDCA8 CDK1 CDKN3 CENPE CENPF CFLAR CKS1B CLIP4 CLSPN COMT CPAP CTLA4 CXCL10 CXCL9 DAPP1 DLGAP5 DNA2 ESCO2 F5 FASLG FIG4 GBP2 GINS2 GPR82 GZMB HBD HCAR2 HELLS HES6 HJURP HMGB2 HMMR HMSD IDO1 IFNG IL2RA KIF18A KIF18B KIF20B KIF2C KLF2 LPL LRP1 MCM10 MKI67 NDC80 NUF2 NUSAP1 OIP5 PCLAF PLA2G2C PLAAT4 PMAIP1 POLR2H PPARG PRF1 PSMB9 PSME2 PTGR1 PTTG1 RAD54B RNF213 RRM2 SH2D1A SHCBP1 SIGLEC9 SMC2 SMC3 SP140 SPAG7 SPC25 SPDL1 SPOCD1 STAT2 SUSD1 SYT11 TIMD4 TIMP3 TNFRSF8 TNFRSF9 TNFSF10 TNFSF4 TOP2A TPX2 TYMS UBE2T WARS1 WDHD1 WDR76 XCL1 ZBED2

Column: 41467_2021_22637_MOESM4_ESM.xlsx-NT1_vs_HC_both_POMT1_675-689-Unnamed_1
Caption: 74 genes were differentially expressed, either in response to NA175–189 (49 genes), or POMT1675–689 (**2**)  Supplementary Data 2
Genes (139): ANKRD22 APBA2 APOL4 ARHGAP45 ARL3 AURKA BIN2 BIRC5 BORCS8 C16orf54 C1S CALHM2 CAMK4 CBX5 CCL1 CCL4 CCL8 CDC42BPB CENPE CEP152 CKS1B CLSPN CNOT1 CPSF6 CXCL10 CXCL9 DCAF6 DCP2 DMAC2L DOK1 ECT2 EFHC1 EIF3M ETV7 FKBP15 FLNB FLOT2 FPR2 GALNS GBP1 GBP4 GBP5 GCA GLIPR1 GLYCTK GTF2B HIPK1 HIVEP2 HLA-DQA1 IFIH1 IKZF2 IL2RA IRF1 JTB KAT8 KCNJ1 KLF2 KLF3 KLHL42 LACTB LAP3 LBH LILRB1 LIN7B MAP3K9 MAPK13 MCM10 MKI67 MMP19 MORC2 MRFAP1L1 NCK2 NME4 NOP53 NSG1 NUDCD1 NUF2 NUP50 NUSAP1 OGFOD1 OIP5 PALLD PARP14 PCED1A PCLAF PHF20L1 PITHD1 PLAU POLD3 PPOX PRKCA PRR11 PRXL2A PTTG1 RAB15 RASA3 RASGRP2 RASSF7 RBM6 RCAN3 RHOT2 RNF2 RNF220 SCG5 SCIMP SETD9 SGSM2 SLC22A23 SLC25A38 SLC2A6 SLC39A6 SNRNP70 SPOCK2 SRI STAM2 STK38 SUMO1 TAF1 TC2N TMC8 TMEM79 TNFSF13B TNRC6C TOP2A TPRG1L TRPV2 TSC22D3 UACA UBE2T WARS1 XPO6 ZBTB4 ZFP36L2 ZNF224 ZNF441 ZNF548 ZNF846 ZSCAN18 ZWINT
